Source: Rummagene, which extracts columns of genes from supplementary tables. Genes are given as human symbols even where the study used another organism, and not in the table's order.

Genes (6): CYP2C19, CYP2B6, CYP3A5, CYP3A4, CYP2C9, CYP2D6
Column: v1.xml-Table_1-Unnamed_0

Genes (9): SLCO1B1, VKORC1, CYP2C19, CYP2B6, CYP2C9, F5, DPYD, CYP2D6, CYP3A5
Column: v1.xml-Table_2-Genes_in_MS_Analysis

Genes (5): CYP2C19, HLA-A, CYP2C9, VKORC1, CYP2D6
Column: v1.xml-Table_4-Gene

Paper: PMC10539040
